Paper: PMC9008167
Gene lists read by software from the paper's tables and supplementary files (Rummagene). Names were converted to human gene symbols, whatever the organism studied; row order is not kept.

Column: LIO2-7-636.nxml--Gene
Caption: chilled with liquid nitrogen, while others were fixed before freezing using 4% formaldehyde in 0.**1**  Antibodies used for immunohistochemistryFN1DESDMDACTN2LAMLAMA2
Genes (5): LAMA2 ACTN2 DES FN1 DMD
